Paper: PMC10965925
Source: Rummagene, which extracts columns of genes from supplementary tables. Genes are given as human symbols even where the study used another organism, and not in the table's order.

Column: 41467_2024_46983_MOESM4_ESM.xlsx-Sdata_2-Supplementary_Data_2
Genes (231): FMO4, TENT5C, FAM110C, RGS14, RETREG1, SNX29, TES, HOMER2, B4GALT1, CYTH4, RTN4, NDFIP2, GUCA2A, FSIP1, CCL13, MT1M, CAB39, MLC1, IMPDH1, PARD6B, TM4SF1, CNPY2, TRPM2, MT1H, SEMA6A, PLPP1, FEM1C, SCGB2A1, SLC35B3, ASXL3, BTN3A3, RNLS, LPL, CIBAR2, TCP11L1, HSD3B2, CTSV, RABEPK, TUFT1, TXNDC15, TSPAN7, FNIP2, EPB41L5, HSD17B13, KCTD9, ROBO3, DYRK2, PLA2G7, SLC25A25, OPHN1, SLC49A4, NEDD4L, FRAS1, CYP3A4, FKBP11, PRKAB2, RNF103, SFMBT2, SYVN1, MAMDC2, TMEM63C, RHBDF2, XRCC1, EVX1, EREG, ZDHHC11, PRKG2, ARHGAP5, FOXJ3, LIG1, CAPN13, ADNP2, P3H1, SOWAHA, MROH7, LYPD8, FLT4, NDE1, SLC35D2, ARL14, MRNIP, FAM161B, TPTE2, XPNPEP2, AQP7, RAB3B, SLC16A9, TMCC2, DEPDC7, HEXD, PDZK1, CLDN23, JSRP1, YTHDF3, LGALSL, ARHGAP12, NAALADL1, KRAS, ESPL1, ADAR, ZG16, IFRD1, SMPDL3A, LRRC75A, ESYT2, TBC1D22B, CA1, FADS6, PI15, KRT5, SLC20A2, CHD3, PPP1R9B, PDP1, HERC4, BTN3A2, ADAMTSL1, QPCTL, MAF, SYTL2, SPATS2, TBXAS1, DUSP16, MT1E, TMEM127, FTSJ3, FANCA, UGT1A1, ZNF165, IL5RA, DPP4, PRDX6, STRADB, ATP8B3, MZB1, RSAD2, RETSAT, HEPACAM2, RNF14, MMP10, ROCK2, FBXW7, ADIPOR2, ACER2, SLC38A5, PADI2, FBXO32, ID1, IGFN1, EFCAB14, PDE9A, BROX, IRS2, TRAF3, SLC60A1, PDK1, QSOX2, USP53, NAAA, COLQ, ATP1B3, ST6GAL2, NAGK, KIF3A, TCP11L2, FBXO44, UGP2, MEP1A, NCF4, FER1L6, C11orf58, REEP3, LAMA1, ODAD2, NLRC4, SLC17A5, PTCH2, CALN1, ENTPD5, GZMB, TMEM164, SRI, RELL1, SMPD1, SEPTIN6, LRRC4, NT5DC2, MMP7, COL21A1, SPAG9, ABCG2, TMEM170A, RNF166, GCNA, EFNA3, DERA, NWD2, CAMK2N1, CRLF2, INPP1, TJP1, NR4A3, CLCC1, XBP1, TSC22D1, ABCB1, PRR4, BLCAP, AQP11, EMP1, DERL3, C3orf52, JAKMIP1, PTGR3, SIL1, CCDC106, ZNF552, IRF6, FRMD4B, TXNRD2, HSD17B11, BMP8B, ENDOD1, ABCD3, CLIP3, ABCG1, SLC25A30, TMIGD1, RNF32, TDRD7, IRF4

Column: 41467_2024_46983_MOESM4_ESM.xlsx-SData_4-Supplementary_Data_4
Genes (109): PDE3A, RMND5A, PDK1, TCP11L1, MADCAM1, SLC7A11, BMP8B, TCEAL5, CAPN13, HSD17B11, LPL, LILRB1, TSHZ1, MMP3, KCNJ15, MAMDC2, LILRB3, SLC16A9, IL17RD, TCN1, ID1, CYTH4, BMP3, SMPDL3A, FAM20A, CD207, PLA2G4E, IRF4, SERPINB3, TMIGD1, MYH11, SOWAHA, AQP7, MMP25, HSD3B2, ABCB1, LYPD8, FBXO32, GBP5, CTSV, KPNA7, LAMA1, AQP11, ATP1B3, SORBS1, HOMER2, SCNN1B, ZG16, HMCN1, DIO2, LMOD1, SLC17A5, NWD2, PGM5, RAB3B, GLDC, EVX1, GREM2, SERPINE1, CACNB2, RNF152, TREM1, FAM110C, PRDX6, ADAMTSL1, THRB, TUFT1, THBS1, BEAN1, CCN4, KCNMA1, EREG, VLDLR, NT5DC2, LRP8, HEPACAM2, TMEM63C, PDE5A, CDC45, MT1M, MMP7, SYTL2, ACTA2, ANGPTL1, RPH3A, SGMS2, DEPDC7, UGT1A1, DNAJC12, NEDD4L, C1orf21, FNIP2, ABCA8, CHST2, B3GNT7, UNC13A, AK1, CRLF2, DPYS, ZNF511-PRAP1, TEX15, FGR, FRAS1, SFMBT2, SDK1, ACER2, PTCHD1, ABCG2, SEMA6A

Column: 41467_2024_46983_MOESM4_ESM.xlsx-SData_5-Supplementary_Data_5
Genes (1533): TAF8, UGT2B15, HOXA13, GBP4, UGT2A3, RNF125, ACTA2, BHMT2, B3GALT1, ADGRF4, CEP128, TAGLN, CGRRF1, PCDH1, TLDC2, AVPI1, TJP1, PHLDB1, AQP9, MEI1, RNF166, IFITM3, RASEF, LONRF3, ERMP1, FLT3LG, TSHZ1, FEN1, LSR, PMEL, TRPM6, IMPA2, CLDN23, NOS1AP, FYB1, RORC, TSPAN3, CD86, RAVER2, GAN, MCU, PDE9A, TIPE2, HSD17B6, CDK14, TMPRSS4, RASSF6, SLC15A1, GATA6, GDPD2, PLEKHO1, ANPEP, PTPRD, MACIR, APBA1, P2RX4, CNN1, PARVA, TMCC3, COL21A1, NPY4R, AQP7, NR6A1, C11orf58, SMTN, FAAH, AKAP9, APLP2, KIF15, PDE3A, IL16, RIPOR2, TRIM22, SCIN, TTK, GCNT3, BTN2A2, OAF, FANCA, CCDC106, SGK2, B4GALNT2, TFF3, FAT1, CDC42BPA, PREX1, SDC4, B4GALT4, PHGR1, AGAP2, ZDHHC23, HEATR3, ZSWIM5, B3GNT7, RPS6KA6, BUB1B, GUCA2B, TSC22D1, ADCY7, DST, IGSF3, HS3ST3A1, CACNB2, GPRIN2, MOGAT3, CEP63, FABP1, TTC23, EXT1, ITPRIPL1, KIF14, PTPRK, PC, APOL3, PTPN1, APOE, NAT2, ZNF691, RFX5, CCND2, DIAPH3, PLEKHO2, SGTB, ABLIM1, CPEB3, TJP2, SHCBP1, UGP2, SPATS2, CHST5, INTS13, CDHR1, EFNB2, ARHGAP30, CAP2, MZB1, DDAH1, FUT3, ZNF594, UNC13D, CARNS1, TMEM45B, STX3, RETSAT, ENPP2, TRAF1, COMMD9, JPH2, BIN2, JUP, RNF103, LAMA1, ARHGDIB, ZZEF1, MBOAT2, KIAA1755, THSD4, NCAPD3, CCDC93, C1orf21, JAKMIP1, SLC15A3, MAOA, PIGA, SRC, ADCY5, HNF4A, MADCAM1, TIMP1, MMP28, ARHGAP35, C4A, P2RY1, MAD2L2, LILRB1, PPM1L, ABCA5, MYO1G, CTSC, GALNT5, ROCK2, TMEM164, PKM, SLMAP, RAB3B, FAM120AOS, CNPY3, IGSF9, HERC4, MALL, OCRL, ARHGEF1, SORT1, ETHE1, MAL2, LMO3, P3H2, TES, VDR, RGS19, MICB, MAST2, COBL, UNC93B1, XBP1, PPM1A, STAT5A, PPM1M, FAM162A, P2RX5, PACS1, HEXIM1, TLCD4, KLHL2, FCN3, PGAP4, CEP250, LBH, SLC1A4, COL7A1, BLCAP, GPR37L1, SMIM31, ARHGEF10L, BMP8B, MNX1, RDH13, SYTL2, NPDC1, NKAIN3, HOMER2, CNTD1, TJP3, ACO2, ARL14, PPP1R13B, SRBD1, RHPN2, VIL1, SLC4A11, SPRED2, KAZALD1, SPTBN1, LAMP5, PPIB, BIRC5, PRAP1, ZNF483, GLDC, CCDC183, CAMK2G, VAMP1, KIF13B, ALPI, BMP3, ATG9B, EREG, HDC, ACSL5, CDC45, GRK3, EMP3, ACER2, AOC3, ATRNL1, LRRC19, NRK, EPB41L4B, MRNIP, NAGK, RAMP3, CHMP7, HHEX, TSPAN6, ADGRG7, SLC45A3, GTF3A, THEMIS2, PLEKHG6, KDM2B, PCK1, INPP1, CAPN13, GPR35, SPON1, MAPK8IP1, IGF2BP2, CYP2C18, CD274, IHH, TMEM37, LRRC17, ODAD2, TEX15, NACAD, CILK1, ARHGAP12, MMP15, TACC3, SELENBP1, TM4SF1, LOC124906010, ARSJ, UGT1A10, TMCC2, GNPTAB, POU2AF1, NPSR1, APOC1, MYZAP, FGR, ISX, PRLR, A1CF, SLC30A10, HOXD1, JARID2, CARMIL2, FBXO41, SLC22A5, TEAD3, NR1H3, FBXO6, MS4A12, REPS2, HELB, OPHN1, GAREM1, AKTIP, MUC20, CRYBG2, IFI35, VPS13A, NCF4, NPY4R2, GNAI2, MPZL3, TRAK1, BEST4, SLC60A1, KLF5, PPARA, ASB5, NUP210, NOPCHAP1, BTNL8, ARRDC5, MMP25, ICAM3, ZFP69B, LAG3, KCNK1, PRICKLE1, PLB1, NR3C2, C3orf52, RAB29, ZBTB7C, SNX18, C12orf75, EPS8, PAG1, MARVELD1, SPDYA, EBNA1BP2, TPPP, ALDOC, SLC6A19, ATP8B1, KATNIP, CPED1, ENTPD1, EPSTI1, CHI3L2, MEIS1, FGD2, PLCE1, LRRC4, DQX1, HAUS5, CPT1C, PARP14, PSME2, CHRDL1, STPG4, USP14, SUN1, NT5DC4, NT5E, SIRPB1, GPR161, SLC9A1, ZNF532, ACSM1, GZMB, CA2, TLN2, TIFAB, ABCB1, C3, FANCG, BTLA, BAIAP3, BMP2, HMGA2, MOGAT2, FBXO31, FRK, MT1G, FAM13A, RGS2, NAAA, KCNMA1, LGR4, TRIB2, SIL1, RNF128, SLC17A5, ZSCAN31, ARHGEF12, USP53, CLDN3, NASP, ZAP70, ENPP5, STRA6, LPXN, UGT2B17, DDIAS, RNF14, SLCO5A1, MMP3, TMEM238L, MAGED2, INPP5J, MANSC1, HMCN1, TMEM236, ASXL3, IVNS1ABP, PGGHG, ZNF57, WNK2, ORAI2, CENPN, ZNF287, SOCS6, APPL2, KNSTRN, NOS2, PSKH1, MOB3A, ZRSR2, APOBEC3G, TRIM3, PIK3CD, C1orf116, NUDT12, PCSK6, MARS1, WDR91, SLC38A5, RBP5, TOX2, FNIP2, IRX2, PYGB, PCDH19, CA7, CES3, BARX2, BMPER, CIITA, FOXP3, GBP1, MKRN2OS, TMEM63C, MYO7B, LRRFIP1, DDX55, EFTUD2, TMEM120A, ESM1, CIP2A, MMP24OS, CLRN3, HAPLN3, BNIP5, IL21R, CCN4, SEMA4G, HNF4G, HOXB13, MYBPC1, VSIG10, FZD5, MILR1, PKIB, XRRA1, TTN, TRIM10, PCSK5, DEFB4A, SPAG9, SASH3, APOBEC3C, CDH17, TASL, DHX35, OTOP2, DPP4, DERL3, MAF, FLNB, CDS1, TMEM170A, WARS1, CMKLR1, BEAN1, FSCN1, JOSD1, ZC3H12C, ANKRD18A, PSMA3, SLAMF1, CTNNA2, RNF152, RRM2, ANO7, TGFBR3, SVIL, TK1, DEF6, MUC3A, MICAL2, HCAR2, VLDLR, HRH2, TUFT1, TRAF3, TM4SF5, MYBL2, SHMT2, GSN, CD177, NEGR1, ZBP1, KLK1, AK1, TNFSF14, SLAMF7, GUCA2A, AHNAK, CXCL5, PAQR5, DERA, NLRC4, MYO1A, FMO5, ADH1C, CA4, SNX29, DENND5A, GPM6B, TNS3, CMC2, PLA2G4E, MMP1, CHIT1, PDK2, LRRC31, SPECC1L, GINS4, XRCC2, FMNL3, PDE4C, TCN1, CYP27B1, SLC35A3, TXLNA, QSOX2, DOCK2, GGT5, FABP2, BLZF1, SPI1, ZFYVE9, C1QTNF7, NWD1, FGFR3, TUBAL3, MUC17, RNF32, DOP1B, HECW2, COX6B2, RANBP1, ACP5, NEDD4L, IL12RB1, RASSF5, GPD2, MAMDC2, SLC10A5, WFDC2, CTNND1, NEURL1B, CLEC4E, PDGFA, CD22, SH3RF1, CD300LF, SRM, PLXDC1, CTDSPL, HOOK1, MYO1D, PDK1, LAMA3, PHLPP2, TPM1, TMIGD1, EPHX2, ATP9A, MYLK, MTMR11, LDHD, FER1L6, LANCL3, HHLA2, CXCL8, CTSG, TNFRSF4, RGMA, GNG12, ABI3, AURKB, B3GNT3, MUC12, ACOXL, HS3ST1, AREG, RNF185, S100A9, TRAF3IP3, RALGAPA2, DPP7, BTBD9, BCLAF3, MAP4K4, SMAP2, LRRC1, SLAMF8, GRAMD2B, AFDN, VIPR1, CENPV, LMTK2, ZNF544, PERP, WFDC1, MGAM2, GRAMD1A, TRPV1, HCK, CXCR1, PLA2G10, DENND1C, TNFRSF21, HSF4, SDHA, C6orf141, FBXO34, KCNH2, SIRPA, TSC22D3, LLGL2, IQCJ-SCHIP1, DDR1, PACRGL, TINAGL1, MYO7A, TMEM127, FOXP2, SFMBT2, CCDC167, BMPR1A, CIT, PNPLA3, RASAL3, LPP, HBB, NDFIP2, ZNF536, IRF4, GBGT1, PPARG, HMGCS2, SOWAHB, GRTP1, RALGPS1, YAP1, IQGAP3, ID1, PEX26, HSD17B11, CCL17, F11R, AGPAT2, LRP8, TXNRD2, GLOD5, PLSCR4, SAA1, GDA, MEP1B, SPDEF, MTCL1, MYBPC2, ANKS4B, CABLES1, UBE2L6, INTU, TKT, RMND5A, NEO1, ATP1A1, MUC2, LAIR1, EXPH5, CYTH3, DOCK8, KRT7, LMOD1, NF1, DMD, NXPE1, TMEM117, ENTPD8, GASK1A, PRKAB2, KPNA7, OCEL1, ITGB2, SACK1F, SLC35D2, DGKI, URGCP, SCGB2A1, SLC35D1, CYP2J2, ADA2, ANKS1A, AZGP1, CCZ1B, C3orf70, PDE10A, C1orf210, GPNMB, FRMD1, MYO1E, KCNAB2, SGMS2, NCAPG, NHERF4, DEFA1B, MTHFD2, PRDX4, NRIP1, AMACR, DSTN, PTCHD1, PTPN6, SACK1G, UBA5, FCRL5, RAP1GAP2, TXNDC5, LTK, ARHGEF5, MCTP2, DESI1, ARTN, ITGAL, LPL, PATJ, SMPDL3A, DOCK1, NLRP1, MYO1F, TMBIM1, PIM2, IFNG, FRAS1, DOCK5, CX3CL1, FAM8A1, PIGL, SF3B4, FHDC1, PTPN7, ATP2A2, FMO4, TNFRSF10C, IDO1, SYTL1, RELT, ZG16, PAX5, DNMT1, PMP22, NXPE2, CA12, GPR55, SLC51A, NUDT4B, PLEKHG3, SEMA6A, PLCB4, BLVRA, GUCY2C, NBEAL1, CFDP1, MOV10L1, HJURP, BATF3, FAM3D, SLC39A3, SLC39A5, TREML2, SH3BP5, CDKN2B, LIMA1, UCP2, EXD3, DNAH7, ANKRD40CL, RUMY2, TMEM59, NPL, STAT2, RTN3, TSPAN7, MSN, GRIA4, PPIC, DYRK2, ERRFI1, STAT1, ANO5, PIK3R5, SEPTIN1, PLN, CCDC171, PI15, MLKL, PLA2G12B, ATP8B3, TNFAIP2, FGFR2, LPCAT3, MLIP, STAB2, EVL, CTPS1, OPLAH, AKAP19, MMP10, PRR15, ZYG11A, NCF1, PEAK1, ACAP1, PANK1, SLC6A7, CTSH, CD1B, COX18, UGT1A1, CA13, NARF, OTUD7B, ZWINT, ACSS2, TANC2, LAD1, REP15, ZNF552, UGT2B7, B4GALNT3, THNSL2, ARL8B, LGALS4, ZBTB32, ITPKA, PDP1, LRRN2, NPAS2, USP2, PDCD1, FKBP11, CKB, SRGAP2, CANT1, EFNA1, BDKRB2, LRRC75A, PLCB2, MMP12, CDX1, CLDN4, CRLF2, CORO1A, PTPN3, SLC7A11, BATF, SLC7A5, ST6GAL2, PPP1R14C, PTP4A1, AQP11, MGLL, ZNF91, SPATA6, CGAS, SDCBP2, SAMD4A, PSAT1, LILRB3, SLC25A23, GRAMD1B, ABCG2, FBXO32, ABCA10, IL19, SYT15B, SYVN1, SLC1A1, CENPF, MX2, GBA2, ARHGAP39, PPP1R9B, ADAR, SEMA4D, ADAM12, GDF6, MRTO4, MTCP1, DEPDC7, MMP7, CAMK2N1, XYLB, FOXJ3, TMC8, SELPLG, PRAG1, EVX1, KCTD9, FADS2, ARHGAP11A, KCNJ10, SLC4A10, EAF2, B3GNT6, CSF1, GLRA2, ERAL1, MCM2, SCGN, THY1, CRYAB, PKN1, DOK2, NID2, PTPN18, MAD2L1, SULT1A1, FADS1, CYP3A4, CCDC68, PARVG, STK38L, SLC20A2, REEP3, ATP2B1, HCAR3, FBXW7, UGT1A7, CHKA, ENTPD5, BLNK, STXBP5L, MUC13, CSF2RB, C4BPA, MYOCD, ADIRF, SORBS1, LIMK1, CYP3A5, CA1, OSBPL1A, PLEKHN1, FBLIM1, PADI2, HEPACAM2, PNOC, C2orf72, CRACR2A, ITGAX, NEK3, FAM110C, IMPDH1, RNF39, LCP2, CACUL1, HSD17B2, OSM, NDE1, VSTM2A, MT1E, JAK3, IRF1, RYR2, DSC2, WDR12, TMEM72, ACTG2, PATL2, PGRMC1, PTPRF, OCLN, USP54, IRF6, RRAGD, PABPC1L, TYMP, RAB3C, ABHD17C, STIMATE, DOK4, FXYD3, WDR46, SPINT2, BDH1, SATB2, NFAM1, AQP8, NECAP2, CNPY2, ARHGAP44, SIPA1, SYTL4, ATP7B, MGAT4B, PDZK1, FLT4, CNNM2, TNFRSF11A, EIF3CL, PELI2, XPNPEP2, ADAMTSL1, RINL, TMPRSS2, PIWIL2, KIF18B, EBI3, IL20RA, ANG, ZDHHC11B, HSPA2, TMEM125, USP28, GLDN, HSD11B2, SYNPO2, STRN, DLGAP5, MT1H, TBC1D22B, CYTH4, CD58, TRIM31, UBD, PON2, IFI16, DSP, SLC22A4, SEMA3B, LRRC66, ZNF101, CDC25A, SERPINB9, CTLA4, PGM5, ARPC1B, BCAS1, KIF2C, LAMP3, SF3A3, CCR8, CLMB, RNF213, UNC13B, CAB39L, RAC2, TRPM2, ANKRD65, VSIG2, ATPAF2, KCNK5, HSD3B2, ESPL1, S100A8, CLDN7, PSORS1C1, CES2, MYO10, PLA2G7, VAV1, ATP8B2, ABCA8, ERBB2, CSRP1, GRB14, B3GNT8, PPP1R18, CAPN2, NR4A3, CHP2, P2RX7, NT5DC2, IFT52, SEMA3C, CXCL6, ST3GAL5, DTNBP1, LIG1, AOC1, F2RL1, WNK4, ATL1, CDC25B, PRDX6, GIMAP5, AKR1B1, PLCD1, NPTN, HAVCR1, TMEM171, NHS, CLMN, HEPH, CLDN8, PPP1R3B, ABO, GALNT7, NXPE3, TMEM200A, TMEM98, PPARGC1A, PARM1, CARD11, MYO5C, NPY1R, CHPT1, CHI3L1, CLSTN1, SLC4A4, LILRB4, SRR, ANKRD20A1, DIO2, SIRPB2, ADD2, SAMHD1, CDHR5, RHBDF2, TMEM141, FNBP1L, KRT20, CHST2, MROH7, LAX1, CLCN2, SEPTIN6, PTPN21, MEP1A, TSPAN1, TXNDC15, NET1, KCNJ15, PBLD, DHRS11, PRDM15, ZNF490, IL2RB, SLC35G1, SPINT1, TBC1D31, PDLIM1, CCDC88B, PLXNC1, SI, SH3BGRL2, PVR, SAA2, MS4A8, UBASH3A, SLC9A2, ALDH18A1, UGT8, STAP2, LAP3, EPCAM, LIPH, IL4R, CYP4F12, CDH3, PLPP1, FFAR4, CCDC136, CCL15, RHBDL2, ANTXR2, NHSL3, CREB3L3, PRELID2, LSM10, TRIP13, SRI, GP2, PFAS, TCEAL5, GGT6, RASGRP1, MCRIP2, HSD17B13, UGT1A8, THBS1, ZNF823, CD207, COL4A5, PHLPP1, SELP, REG1A, SULT1A2, FMN2, NBR1, GPSM3, BAIAP2L2, SHROOM3, IRS2, KIF4A, UNC13A, TEF, COL5A3, DNAH12, IL22RA1, ATP12A, MTAP, RBFOX1, THRB, DHCR24, CARD8, CSF3R, IGSF6, GIPC2, CDH26, SUV39H2, AGPAT4, IL5RA, NBPF1, ARHGAP4, DIXDC1, CTSV, MB, RHOU, TSPAN15, GBP5, SERINC2, HS3ST3B1, FMNL1, ANGPTL1, GJB1, MT1M, CEACAM7, CACNA1E, JSRP1, STRN3, RASA3, TBC1D10C, MT1F, LURAP1L, MCM10, TIFA, ZNF462, LGALSL, MARCHF8, PARD3B, SMIM22, FA2H, TCEANC2, HRH1, WAS, TINAG, PLEKHF1, NIPAL1, RABEPK, PPP2R3A, CHEK2, ASMTL, SNRNP25, CYBA, GSTT2B, DSG2, SIGLEC5, PLLP, NXPE4, PIGR, FAM20A, PDE4D, ARMH4, KTN1, GIPC1, SLC2A12, FOXA3, ARHGAP5, CCDC69, CTAGE6, MEFV, PGR, SPEG, BGN, SGPP2, MFAP5, CACNA1D, PIGZ, SLC26A2, COTL1, ST6GALNAC6, LGI1, HCLS1, ADGRE2, SNX7, GREM2, ACVR2A, ABCG1, CDC50B, PCDHB15, FFAR2, SLC2A13, MZT2A, RIMKLA, GLCCI1, STEAP1B, HSH2D, IFFO1, CXADR, ZNF215, LEF1, SH3D19, SMPD1, ASAP2, GPR132, TACR2, NECAB3, PTPRR, EHD3, IL13RA2, RELL1, PIP5K1B, KCNA3, CTSL, BTK, GYPC, TM6SF2, PWWP2B, CD9, MLC1, SLC17A4, RIPOR3, RND3, FBLN1, QPCTL, RSPO2, NIT1, RAB9A, PBX1, B3GALT5, TMEM38A, ILK, FAM161B, TBX10, CCNF, KYNU, PCLAF, BHLHA15, PROK2, NR1I2, IL21, PGCKA1, DNMBP, LYPD8, SERPINB7, FLRT2, TCP11L1, TRMT5, CASQ2, MYH11, HPGD, RDX, SLC3A1, SCPEP1, VSIG10L, PTGIR, NICN1, PLXNA2, PSTPIP2, PDE8A, ESRP1, SCNN1B, BTN3A2, PHYH, ADCY9, DNAJC12, SELENOP, CPXM2, TFCP2L1, AHCYL2, BTN3A3, MAGI1, KIAA1671, AGAP1, DNAH5, KLF4, PLCD3, PXDN, SLA, ST14, ZNF366, ARHGAP42, P3H1, SLC26A3, NEURL1, PDE5A, GIMAP7, SOWAHA, MIER3, TRHDE, ATP1B3, ACOX1, EDN1, CD72, ARHGAP9, ACVR1B, TESK2, SLC16A9, LRRC25, EMP1, LGALS9C, GPA33, PTPRH, RETREG1, TMEM106A, XPO5, GLB1L2, BKGD, CNTN3, CMTM4, NONO, ZNF469, CD37, NWD2, AARS1, ENPP1, MYOF, PRSS3, PDPK1, DOC2B, TNIP3, CXCL10, ENDOD1, PGD, FCGR3B, CHGA, EDN3, HLA-DMA, ST3GAL4, CBLN3, OGN, CD19, DYSF, PCLO, PRC1, WNT2B, KRAS, GNGT2, SDK1, PLEKHA2, IRS1, SNX13, GPR39, TNFRSF8, CNKSR3, PARP11, CYFIP1, FGD3, ACOT11, FHL1, CHD3, MAP4K1, SLC41A1, FHIP1A, INAVA, GIPR, EGFR, TPX2, IL17RD, KIF13A, LCK, CPA6, CNTNAP3B, KLK15, UBXN10, LMAN1, ATF3, BTNL3, RGS14, MTUS1, SAMD14

Column: 41467_2024_46983_MOESM4_ESM.xlsx-SData_8-Unnamed_2
Genes (83): ITPRID2, WDR45, INF2, SNX25, PIP5K1B, MGME1, CACYBP, TBC1D22A, PLPP1, PLEKHA5, MTOR, ARHGEF9, LCN2, COPB2, SULT1B1, EPB41L1, LDAH, MAPKAPK5, ZNF562, NADK2, PPP1R12A, CAPN9, XRRA1, HTT, CHORDC1, SVIL, LRRC31, VDAC2, PRR14L, GBF1, PLA2G2A, DAB2, TWF1, ICMT, ACAD8, IDH3A, PRKAG1, HNRNPA2B1, SH3BP2, SLC35F5, ASAP1, PHLDB1, CBFB, EPB41L2, STARD10, RAB9A, MCRS1, ARHGAP26, IL32, MAN2B1, NAE1, ARHGAP9, PYROXD1, KHNYN, BBS1, ATXN2, RMC1, RAVER2, FNBP1, CCDC91, IQCB1, SYK, MS4A7, ATG7, PPFIBP2, DIS3L2, SORD, PHYKPL, VAPB, ENTPD8, LYRM1, BAG6, ACACB, TRIM37, RPRD1B, NR1H3, TPRKB, CDA, TPM1, MTF2, UGP2, KRAS, ANAPC15

Column: 41467_2024_46983_MOESM4_ESM.xlsx-SData_9-Unnamed_2
Genes (87): BUD23, DPH2, BCL2L11, ABHD12, HCFC2, IL11RA, ATL3, BLTP1, ZNF121, RNF185, GPR108, VPS35L, SMAD4, ADCK5, PUM2, PILRB, ACBD4, RNF214, BAG1, ZNF692, CPSF6, GRIPAP1, MTR, CCDC88B, GPS1, USO1, KLC1, CAMTA2, BACC1, MTMR3, DEPDC5, SIL1, PTPRE, NSUN3, U2AF1L4, TMEM135, PSMA4, BIVM-ERCC5, POLM, CCZ1B, DNAJC4, CTCF, ZNF286A, MAEA, PFAS, PUM1, FIBP, NAAA, VCF2, ACP3, DEMA1, TXNDC11, MGME1, SKA2, FBH1, DSN1, ATG4D, POLG, IDE, SLC50A1, AREL1, ELOB, HELZ, PKIB, CYRIB, ALG8, IQCK, EHBP1, DDX11, AMACR, KDM3A, ARHGEF40, PDIA5, PHF23, CYB5R1, OPTN, UBAP2, SLCO2B1, DARS2, PLCG2, ARIH2, DENND5A, ARHGAP44, PIP5K1B, PFDN5, METTL22, PPIP5K1
